Source: Rummagene, which extracts columns of genes from supplementary tables. Genes are given as human symbols even where the study used another organism, and not in the table's order.

Genes (6): EIF4G1, IKBKG, ITCH, OPTN, RNF20, UBE3A
Column: PMIC-21-0-s002.docx-2-Gene_Name
Caption: Supporting Information  Click here for additional data file

Paper: PMC7645863
